Paper: PMC12070578
Gene lists read by software from the paper's tables and supplementary files (Rummagene). Names were converted to human gene symbols, whatever the organism studied; row order is not kept.

Column: 12859_2025_Article_6143.nxml-Table_1-Gene
Genes (10): BBC3 CCNB1 DHX9 HRAS HSP90AB1 RB1 TERT TNF UBC YWHAB

Column: 12859_2025_Article_6143.nxml-Table_1-Gene_1
Genes (10): BBC3 EIF3E IFNG MAPK11 NAP1L1 NOTCH3 ORC5 PPP2R5B PPP3R1 UBC

Column: 12859_2025_Article_6143.nxml-Table_1-Gene_2
Genes (10): BBC3 GSK3A HRAS IL6 JAK3 KRAS RB1 SMC3 STAT3 UBC

Column: 12859_2025_Article_6143.nxml-Table_1-Gene_3
Genes (10): A2M BBC3 FN1 HRAS JAK3 KRAS LIF MYL7 RB1 UBC

Column: 12859_2025_Article_6143.nxml-Table_2-Gene
Genes (10): ABCC1 AFAP1L2 CCNH IBSP IL1RAP LEPR LTB4R PICALM THBS3 TICAM2

Column: 12859_2025_Article_6143.nxml-Table_2-Gene_1
Genes (10): ABCC1 AFAP1L2 CCNH CXCL1 HLA-E IL1RAP KIR2DS5 LEPR LTB4R PICALM

Column: 12859_2025_Article_6143.nxml-Table_2-Gene_2
Genes (10): ABCC1 ACAD8 HLA-E IL1RAP KIR2DS5 KLK3 LEPR LTB4R NTHL1 SF3B1

Column: 12859_2025_Article_6143.nxml-Table_2-Gene_3
Genes (10): ABCC1 ACAD8 AFAP1L2 IL1RAP KLK3 LEPR LTB4R NFE2L2 PICALM RBM15

Column: 12859_2025_Article_6143.nxml-Table_3-Gene
Genes (10): ANAPC7 ARID1B CD48 DUSP8 EDAR EGF IDO1 NCK2 UBC VWF

Column: 12859_2025_Article_6143.nxml-Table_3-Gene_1
Genes (10): CCNH CDC42 CXCL1 DUSP8 EDAR EGF IDO1 MYL12B NCK2 VWF

Column: 12859_2025_Article_6143.nxml-Table_3-Gene_2
Genes (10): ANAPC7 CDC42 CXCL1 DUSP8 EDAR IDO1 MSH2 MYL12B NCK2 UBC

Column: 12859_2025_6143_MOESM7_ESM.xlsx-Sheet1-Subtype_1
Genes (10): B2M CACNA2D4 CR2 GADD45B MCM8 NFKBIZ PIK3CA PLK1 RANBP2 WNT5B

Column: 12859_2025_6143_MOESM7_ESM.xlsx-Sheet1-Subtype_2
Genes (10): AOX1 CXCR4 GTF2H4 IL17RB KDM6B MAFB MAPK11 MSH3 NFKBIZ REL

Column: 12859_2025_6143_MOESM7_ESM.xlsx-Sheet1-Subtype_3
Genes (10): ADH4 AKT2 CR2 ITGA5 MED12 NFKBIZ PDCD1LG2 SIN3A WNT5B XRCC6

Column: 12859_2025_6143_MOESM7_ESM.xlsx-Sheet1-Subtype_4
Genes (10): ACADM CBLC CCL17 ELF1 ERCC3 FGF9 G6PC1 MYCL PABPC1 PTPRM

Column: 12859_2025_6143_MOESM8_ESM.xlsx-Sheet1-Subtype_1
Genes (10): ABCC1 FGF18 IL1RAP LEPR MMP1 NTHL1 PICALM SF3B1 TPO TYROBP

Column: 12859_2025_6143_MOESM8_ESM.xlsx-Sheet1-Subtype_2
Genes (9): ABCC1 ACAD8 AFAP1L2 HLA-E IL1RAP KIR2DS5 KLK3 LEPR THBS3

Column: 12859_2025_6143_MOESM8_ESM.xlsx-Sheet1-Subtype_3
Genes (10): ABCC1 CCNH IL1RAP ITGA2 KLK3 LTB4R MAPK12 NTHL1 NTN4 RFC5

Column: 12859_2025_6143_MOESM8_ESM.xlsx-Sheet1-Subtype_4
Genes (10): ABCC1 AFAP1L2 CCNH CXCL1 HLA-E IL1RAP LEPR LTB4R PICALM SF3B1

Column: 12859_2025_6143_MOESM9_ESM.xlsx-Sheet1-Subtype_1
Genes (10): ANAPC7 ARID1B CCL8 CCR9 CNBP DUSP8 IDO1 IL17RA LRP6 TNFRSF13C

Column: 12859_2025_6143_MOESM9_ESM.xlsx-Sheet1-Subtype_2
Genes (10): CCL8 CCNH CXCL16 DUSP8 EDAR IDO1 MYL12B NCK2 PAX8 VWF

Column: 12859_2025_6143_MOESM9_ESM.xlsx-Sheet1-Subtype_3
Genes (10): CDC42 CHUK CXCL1 EDAR EGF IDO1 MSH2 NCK2 UBC YWHAQ
